Paper: PMC11362781
Gene lists read by software from the paper's tables and supplementary files (Rummagene). Names were converted to human gene symbols, whatever the organism studied; row order is not kept.

Column: mmc3.docx-0-Gene_Name
Genes (56): MGST2, LEP, ALDH5A1, SLC38A7, GGT1, GAD2, SLC38A1, NR1H4, CHAC1, GOT1, SLC1A4, SLC1A1, GLS, HAL, PRODH2, UROC1, GOT2, FPGS, AMDHD1, FTCD, ATCAY, CNDP2, SLC38A5, TAT, SLC38A3, ADHFE1, AADAT, GGT6, GCLC, GCLM, SLC38A6, GGCT, GGT7, GLUD2, SLC7A11, SLC25A12, NAGS, PPAT, NFE2L2, SLC38A2, CHAC2, ALDH18A1, GLUD1, GAD1, PRODH, GSS, SLC1A2, OPLAH, GLS2, GLUL, HAGH, ALDH4A1, MTHFS, SLC1A5, OAT, GGT5

Column: mmc3.docx-1-Gene_Names
Genes (8): TAT, SLC1A2, AMDHD1, PRODH2, FTCD, NR1H4, GGT7, SLC38A3
